Paper: PMC9457917
Gene lists read by software from the paper's tables and supplementary files (Rummagene). Names were converted to human gene symbols, whatever the organism studied; row order is not kept.

Column: molecules-27-05502.nxml--Gene
Caption: four proteins pathways and thrombotic diseases-gene associations factors (TF, DOID:2364 and DOID:10772, four proteins), (**Table 2**)  List of differentially abundant proteins that were bioinformatically associated with complement and coagulation cascades (CCC), platelet degranulation (PD), cholesterol metabolism (CM) pathways and thrombotic factors (TF). The Uniprot accession code together with inference (Sequest Score, number of unique peptides) are also listedSERPINA1A1BGSERPINF2AHSGSERPINC1APOBAPOC2LPAAPOHC4BPAC4BPBF12C1QAC1QBC1QCC1RC1SC3C4BC5C6C7C8BC9CFIFN1LGALS3BPHPRSERPIND1HRGITIH3KRT1SERPING1PLGALBTTRPROS1VWF
Genes (38): A1BG, AHSG, ALB, APOB, APOC2, APOH, C1QA, C1QB, C1QC, C1R, C1S, C3, C4B, C4BPA, C4BPB, C5, C6, C7, C8B, C9, CFI, F12, FN1, HPR, HRG, ITIH3, KRT1, LGALS3BP, LPA, PLG, PROS1, SERPINA1, SERPINC1, SERPIND1, SERPINF2, SERPING1, TTR, VWF
